Paper: PMC7775126
Source: Rummagene, which extracts columns of genes from supplementary tables. Genes are given as human symbols even where the study used another organism, and not in the table's order.

Column: pgen.1009201.s006.xlsx-Sheet1-S6_Table_SNVs_and_indels_impacting_genes_in_the_ten_main_cancer_pathways_present_our_set_of_14_CJM_patients
Caption: pathway overall was NRF2, affected by CNVs in only 11% of cases (S9 Fig, **S6 Table**)  SNVs and indels impacting genes in the ten main cancer pathways, present our set of 14 CJM patients.(XLSX)  Click here for additional data file
Genes (110): ACVR1B, AKT1, APC, ARHGAP35, BRAF, CBL, CBLB, CHD4, CNTN1, CNTN6, CRB1, CRB2, CSNK1E, CTBP1, DCHS1, DCHS2, DEPDC5, DKK2, DLK1, DLL1, DLL4, DNER, DTX4, DVL1, DVL3, E2F1, EGFR, EP300, ERBB4, FAT1, FAT2, FAT3, FAT4, FGFR2, FGFR4, FLT3, FNTA, FZD1, FZD10, FZD4, FZD6, HRAS, IGF1R, INSR, INSRR, ITCH, JAG1, JAK2, KAT2B, KIT, KSR2, LATS1, LATS2, LGR5, LLGL2, LRP5, LZTR1, MAML1, MAML2, MAML3, MAP2K2, MLXIP, MLXIPL, MYCN, NCOR1, NCOR2, NF1, NF2, NOTCH1, NOTCH3, NRARP, NRAS, NTRK1, NTRK2, NTRK3, PDGFRA, PDGFRB, PIK3R2, PLXNB1, RAPGEF2, RASA2, RASA3, RASAL3, RASGRF1, RASGRP1, RBPJL, RICTOR, RNF43, ROS1, RSPO1, SAV1, SFRP5, SMAD4, SPEN, SPRED1, STK4, TAOK2, TEAD2, TLE4, TP53, TSC2, WNT11, WNT16, WNT3A, WNT5A, WNT6, WNT7A, WNT7B, WNT8A, WNT9B
